Gene lists read by software from the paper's tables and supplementary files (Rummagene). Names were converted to human gene symbols, whatever the organism studied; row order is not kept.

Genes (9): F8, F11, ATP5PF, F2, F10, F3, F9, F7, F5
Column: CSSC-18-e202402451.nxml-Table_1-Unnamed_0

Paper: PMC12175042
